Paper: PMC2958982
Source: Rummagene, which extracts columns of genes from supplementary tables. Genes are given as human symbols even where the study used another organism, and not in the table's order.

Column: 1476-4598-9-267-S2.XLS-PCSC1-Primary_Annotation
Caption: expression of SOX1 and BMX following induction with 1 μg/mL of doxycycline (Dox) for **2**  Additional file 2Table S2: Total methylated gene lists generated by Chip Analytics software. A) PCSC1 B) PCSC2. Data represents those changes with a p-value ≤ 0.05 using nearest neighbor analysis. Genes are listed in alphabetical order according to their gene name  Click here for file
Genes (1189): GGNBP2, PCBP4, DKK2, PCDH10, ACTN1, INCA1, ORC6, CAMK2B, PHF13, DSE, TRIM45, CNTNAP1, ZNF607, DLL1, FOXN1, SFRP2, DNAJB6, SHANK2, UBE2U, IL4, CCK, ADA2, RPS6KA4, CLBA1, PTPRE, CIRBP, DLX1, PPP3R2, MX1, GSX2, TPRN, TEF, ANKEF1, SLC1A2, SALL1, BCAT1, PLEKHG6, C1orf21, CDC42BPB, CBLL2, GRIK1, NKX6-2, PACS2, TMEM109, DLGAP4, EHMT2, SSTR1, ITGBL1, CFAP61, HSPA14, HSPA2, H1-6, TLDC2, TP53AIP1, PLPPR5, DACH1, RGMB, CRNKL1, SYNJ2, DCAKD, ZBED4, POU6F1, FRAS1, TWSG1, ZNF48, OSR1, PDLIM2, CARD9, S100A3, ADAM12, PCDHGA3, BTBD3, SNN, NKAPL, PPARG, FGF5, CALR, COBL, CIMAP3, TMPRSS9, BHLHE22, MRGBP, CD99, USP4, HECW1, SLC38A1, GATA4, GDF7, TULP1, HSPBAP1, MLC1, ADAMTS1, TRAF3, KCNA6, ZNF385D, TTC17, MRPS12, SMAD9, GABARAPL1, PPP1R1B, SORT1, TRPC3, MASP1, BEND7, KCNV1, PCDHGA11, NRROS, SLC4A11, TAF7L, TRMT44, H1-1, MLLT11, LBX2, GID8, PYGM, GABRB3, H2AC16, FEZF2, ZNF597, PADI3, SLC25A28, ARK2C, C8orf33, OVCH2, OSBP2, FN3K, FANCA, KIRREL2, MAB21L1, DNAH17, SAMD11, KCNK4, REXO1, DES, SNORC, GLB1L, CUX2, ARNT2, EXTL3, AQP3, TARDBP, PGCKA1, FAM180A, TP53INP1, NBL1, MIS18A, CATSPERD, ELAVL2, COL4A2, ACTB, POFUT2, KHK, C6orf15, FGF1, GRM6, NKX6-1, XCR1, TRIM65, PPP2R2D, RNF220, STAMBP, CHRM2, NABP2, ALDH1A2, DCXR, TBC1D14, PC, LBX1, FKBP4, TFF3, NELFE, TMEM102, CARD14, HLTF, CELF2, INPP5A, PTMS, ASF1B, LRRC43, ATP2C2, WSCD2, CRYAA, RIPOR3, ZEB2, PHOX2B, GNAS, FGF9, ARL11, CNRIP1, FOXG1, RBMY1F, MAPT, SLC15A4, HOXC6, DCAF4L1, PDX1, TUBGCP2, TTC8, WNT3, CYBC1, SETD1A, CLUL1, EPAS1, PCDH11Y, GPT2, SMARCD2, GRM7, DUS3L, SOX7, DOK5, TXK, SIX6, TBX20, HACD3, ZCCHC13, SLC6A18, DMRT2, VSX1, PRSS21, HOXC13, NXPH4, HOXA1, HOXC8, TUBA8, RPUSD1, MTG2, QSOX2, CHST2, PCDH17, RBMY1A1, SOX9, EIF4E1B, CD9, GDNF, CHST5, TSPAN31, HIPK3, OLIG2, KRTAP10-12, ZNF641, C1orf174, FBP2, MAD2L1BP, SEPHS1, NEUROD1, CCDC57, BOLA3, CSRNP2, LRRTM3, GNPNAT1, OLFM1, FFAR2, ZNF532, NETO1, MSC, H2BC3, TFAP2D, SRPRA, ADCY5, DPPA3, NEIL1, HEBP2, ARHGEF19, PEMT, PM20D2, ATP6V0A4, WAC, BRPF3, GNG3, TMEM145, RPA4, UBIAD1, GATM, PLEKHM2, FYN, DYNLL1, TGFB3, LMX1A, SOX8, CCDC40, SLC66A2, KDF1, FOXD3, QRFP, SLC24A4, HBM, TRIM17, ACTL7A, RASA3, WNT5A, NAB2, USP36, ZBTB7B, TSPY2, SLC34A2, TCF7L1, DMRT3, PCDHGA8, CHD3, KLF11, TAF1L, FAM47A, KDM2B, SLC7A9, CDCA4, DIO3, B9D1, AGPAT2, KHNYN, ARHGEF18, PRR18, RAVER1, ZFYVE21, EXOC3, CELSR2, ZDHHC7, DIP2C, PCDH7, CRISP2, DNAJC21, POU4F1, RPRML, HOXA9, EOMES, IFNG, ZNF143, ARL10, CDSN, OLIG3, GRK7, HMGN1, ICAM5, H2AC12, ESX1, CBX7, YWHAE, NUDT16L1, EDNRB, H2BC1, NOL4, GBGT1, ENO3, VSNL1, ANKRD13B, MRPL34, PAX9, ASB6, IFI27, DDX51, SLC35F3, H2AC1, TUT1, PCDHGA12, PCDHGB5, EPS8L2, SLC12A4, LMNB2, CACNA1H, ADCY1, ATP5MG, CLDN10, MIDEAS, STAG3, B3GNT5, COPS6, PCDHAC2, CCDC183, PPP1R14C, CPXM1, AXIN1, MYO18A, GSG1L, METTL5, EEF1A2, SLITRK1, TTLL10, LHX3, MYRIP, RNF17, SOD3, ZNF678, CCKAR, GLRX5, TPD52L2, LRRC10, SYT6, CDC42BPG, C21orf58, USP21, CHLSN, VAV3, GJB1, HHIP, IRAG1, ZSCAN25, GSC, EXOC3L2, OVOL1, TRMT2A, ZFP69, LRFN4, IGF1R, LBH, BUB3, RPP25, GRAP2, MAU2, SUMO3, NEU2, KCNK2, GDF2, CA10, SUSD3, RBM4B, WNT16, CCHCR1, PIM2, KLF4, ENTPD8, ACTRT3, DDIT4L, NMBR, FRMD6, SLC25A24, TOB1, APOA5, GLB1L3, CARD10, OR8J1, CHST8, DCAF4, BABAM1, H4C5, AGPAT3, KRT80, ACSS1, COL1A2, WDR45, SFXN5, CNR1, ZNF418, FOXF2, ADPRHL1, ACOXL, SDC3, PTPN6, RNF213, CHGA, MTG1, ANKRD11, ALLC, LRRC74A, HDAC11, GPR176, GJA4, MYF5, KIF25, AMMECR1L, CHRDL2, ADAMTS5, CIART, PTGER2, RBMY1E, PIANP, ZSCAN5A, CFAP46, DEPDC7, PCGF2, NAE1, LPIN2, RTL6, SLC30A1, PRDM14, PRDM8, DLX5, LRRC2, EGLN3, FZD1, CFP, BOP1, CSTF2T, COL11A1, PDGFRA, SLIT1, UQCR11, SIPA1L2, ACACA, TGM1, IL2RA, REN, TRERF1, PKNOX1, NRXN3, BCL6B, HDGFL1, CRELD2, LAGE3, NPDC1, RNF126, DACH2, BARD1, SYCP3, SRRT, DNAH3, TMEM151A, DIRAS3, PKIG, TEX101, PRPF6, AATF, HEXD, ISCU, SMPD3, CEP104, MGAT4B, HOXB9, CCDC73, ADCY8, METRN, KCTD15, PIGZ, MAST3, PRKCSH, MYOG, P3H3, TPBG, DBH, TRMT1, POGLUT3, CAMKK1, GAD1, NFATC1, CBX4, AIFM2, DNAI7, SPECC1, RDH16, FMOD, KCNF1, AOPEP, SRRM1, CYP1A1, ANKLE2, NUDT1, FEV, CSNK1G1, ZC4H2, KLHL34, SNPH, GASK1B, WDR5, TOLLIP, MTNR1B, SOX15, HLF, HOXD10, UBE2I, HHEX, IL17C, CLK2, RGMA, POU3F3, DNPEP, ZFP41, ERO1B, ADCYAP1, PKDREJ, SLIT3, RXFP3, KRT19, CEP72, ADAMTS4, GRK1, HCRTR2, PRRX1, KCNA1, CCN6, NTAN1, TLE4, KRTAP10-4, PTGES3, SEC16A, PWP2, DGKD, UGT3A2, ENTHD1, SLC25A51, ARAF, RASL11A, SOCS3, S1PR3, DAB2IP, TBX5, DUSP4, EOGT, TNFRSF11B, SYMPK, LIN7B, OAS1, NNAT, LHB, UNC5C, GPR50, LOXL1, VHL, CCER1, POMT2, PHF23, MORN1, PHF12, FRMD5, WT1, ARMCX3, KIAA0513, PLEKHG3, IGFBP6, GSE1, HOXB8, ZNF576, KALRN, AKT1, MMP13, ITM2B, GATA6, GPRC5B, SLC27A6, FN3KRP, CSNK1G2, CAVIN3, B3GALT5, NANOS2, RFX2, CDR2L, LCE3A, SLC5A10, PAPLN, PXDC1, SPTBN5, SPACA9, RGS12, NR2E1, ELMOD1, FAM20C, ADARB1, TTLL2, ALOX5AP, ANKS3, KRT36, C1QL3, EFEMP1, INTS3, ZNHIT1, CRYGN, MECOM, GJA5, OBSL1, SNCA, KCNAB1, GABBR1, NMNAT2, SLC6A2, GPER1, MOBP, LGR5, CCDC124, PCDHB5, PUS1, MAGEB3, ITGA8, STK24, RAX2, ARHGAP35, HDAC7, LAMP5, TCF19, TIMP1, CBLN2, SHC4, SRGAP3, SYT8, NKX2-2, VAMP5, ZNF687, FAM9C, SLC9A1, CDH11, SH2B3, BIVM, GREM1, KBTBD7, ECH1, NKIRAS2, TBC1D16, NOL4L, FGFR1OP2, ZNF157, ZMYND19, GMPPB, IDUA, CFAP47, CRAMP1, TBXT, GRTP1, NR4A2, SDF4, GALR3, FZD8, ST8SIA5, OCA2, ERC1, GHRH, GAL3ST2, EDAR, SALL3, TRAF2, ADRA1A, NOM1, UBR5, GRIN2B, LRRC4, CHORDC1, MINAR1, TMPRSS2, PXMP4, CCDC88B, SAMM50, MEIS2, PYGL, MCF2L, EPB41L3, TFAP2C, PRLHR, PTGER3, SSBP4, OLFM3, HOXA13, KIF3C, CELF1, RAB40B, STK32C, MSX1, ZIC2, TRIM54, DCST2, EEF1G, ZNF646, SRY, CLDN15, SAFB2, CRYBB3, PTGS2, SIM1, RCAN2, ZSCAN2, IL3, COIL, SOX1, LHX9, PSAP, HTR2C, HIPK4, MEF2D, CCNB3, SOX18, SDC1, HAND1, HDAC6, CLRN2, HCAR1, DGKE, CYP27C1, CLASRP, MTCL3, OAZ1, TEAD2, EGFL8, LDHAL6A, GPRC5C, SEPTIN4, SH2D6, STK10, ARRB1, FLI1, SLC44A2, SMARCA4, SURF4, EFNB1, SLC46A1, SELENOO, GATA2, KRTDAP, ZNF750, RANBP1, RPS9, ITPR1, SMTNL2, MEGF11, MYL2, NCALD, DKK4, BEND2, GPM6A, ERBIN, TAF4, CALCA, LHX2, DUOX2, FBXO21, UTP18, PAMR1, SF1, DLX2, HOXC11, MEF2B, PIERCE1, PAX1, CLN6, HOXD9, IFNGR2, ZNRF4, EN1, RXRA, ARMCX1, NETO2, TRIM67, ATP6V0C, ANPEP, GSTM3, C22orf15, GPR45, EZR, FICD, L3MBTL2, HTRA1, ZNF547, RORB, EPHB3, PARVB, NYX, DHDH, IGF2BP3, FAM167A, MYT1, MIEF2, RASGRF1, RPH3AL, STARD13, RFX4, OPN1LW, RAB6B, TERT, CAMSAP1, HSPA4L, BDNF, HOXA11, SYT11, LCN1, NIFK, ITGA3, CPN1, BAHD1, CHST12, COL24A1, BMP6, MAL, OTP, C1orf115, PELI2, NEXMIF, STC2, DGCR8, MIER2, CNNM2, ZNF219, TTLL3, ZNF276, HOXA10, CCR10, CLDN18, BACC1, DCTPP1, TMC4, LRRC8A, NKX2-3, CACNG5, LDHAL6B, MUC4, TEPSIN, CSMD2, NKX2-5, AVPI1, COCH, PTGFR, ADRA1B, CYB561, TRPC4, CIDEA, BCL2L10, PPFIBP2, KANK4, NEUROG1, SIM2, EMILIN3, GABBR2, KCNJ10, AFF3, HSD17B14, ZNF785, NTRK2, GRAMD1A, PROP1, NTRK3, PRMT8, TUB, DPYSL4, GNB1, SPG21, EDN2, KLC3, FAM53B, GBX2, CALY, PSKH1, RGL2, ST18, SGIP1, SLC22A3, SNRNP27, HMX2, EVI5L, CCDC28B, HEY2, NADSYN1, ARX, ADAM2, PEG10, BCL7A, MAGEC2, INPP5D, SOX30, LRRC15, SLITRK3, HOXA7, ZNF462, RORA, HOXD4, LIM2, WDR46, CPD, LSM14B, GAPDHS, GPR31, MUSTN1, JUNB, HAS1, BARHL2, RUNX1, LARGE1, GRN, STARD5, DHX16, MALT1, TRIM41, DPF3, NFE2, OR10Q1, PYGB, CHRNB4, PLEKHH3, STK11, MPPED2, HBQ1, NFKB2, FAM43B, PSMB10, ANO1, KTN1, GSX1, RPS16, ENTPD7, TRPC7, SLC37A4, MTCL1, SLC35C1, PDE4DIP, HOXD3, FLYWCH1, CTBP2, WDR24, CANT1, DDX4, PHYHD1, PLCXD3, MKX, DUSP6, C10orf71, FAM222A, FBXO44, POU4F3, INTS5, SNAI2, CFB, CLIC3, SYNE1, PRR23E, BIRC5, ACAT2, RIPPLY3, CFTR, COL26A1, CBX2, P2RY8, SYCP1, DBN1, PARVG, TOE1, DLK1, RUNX2, DAPK1, ZFC3H1, EGR1, FOXC1, INSM1, TTBK2, HTR1A, HTR1B, SKOR1, ZNF703, EFNA1, SMPDL3B, AFAP1, RPS6KA3, ZNRF1, KLHL8, PCDH8, MEOX2, MAGI3, DLX4, CAMTA2, DCAF4L2, HS6ST1, PDCD6, DCAF8L1, CTAG2, WDR37, CHUK, CBFA2T2, COLGALT2, PTDSS2, NR4A3, ANO3, PUS3, PCDHGA10, CDH8, GHR, PDHA2, MAZ, VPS26C, ERAS, HAND2, VPS25, RASGRP2, HAGH, LRRK1, CFAP184, PCID2, MYH3, CDX1, MEIS1, BAIAP2, SLC5A1, TAC1, GATA5, CRYGB, BID, ECHDC3, JAG1, RRBP1, SREBF1, WFIKKN2, BST2, TBC1D25, PLA2G4F, IFI30, CHID1, DCC, FAM76B, RNF157, PROX1, CKMT2, B3GALT6, NPBWR2, MAFB, RXRG, CBLN1, RYK, HSPA6, PSRC1, DMTN, NTF3, AOX1, HOXB4, PLPP2, ZNF394, TBX3, RCN2, SLC25A44, GIPC3, UBE2C, SLC2A2, FBXO39, SLC27A2, NR2C2AP, ARHGEF7, RUNX3, C1orf210, THBD, TBC1D2B, MMP15, TAL1, PHEX, LEF1, MT3, NEFM, SIX1, ZNF577, SLC25A25, TF, HOXC4, LARP4B, IDH3G, GCNA, HOXA2, SPMAP2, ACY1, ARHGDIB, UNKL, HOXB5, P2RX2, CXXC5, ADCY9, GNG4, LCP2, RUNDC3B, CNTNAP5, GTF2H4, DPF1, SLC6A12, SNRPF, SST, PCDHGA2, TPRG1L, DSCAML1, ONECUT1, TSHZ1, FBXL6, TMEM87A, SPRED1, SLCO4A1, PPM1A, DAZ4, TIGD3, NR5A2, AIRE, RBMY1J, ACTL8, QRFPR, MAMDC4, ISL2, INHBA, RPL3L, DTX1, CFAP44, NRN1L, SPG7, TMEM204, PCYT1B, PHB1, SP3, FGF8, HCLS1, IRX3, KLK5, TMEM171, TNK2, CYP2F1, C20orf96, ESYT3, SNAP25

Column: 1476-4598-9-267-S1.XLS-A_LNCaP-Primary_Annotation
Caption: CpG promoter methylation for both non-invasive and invasive cell isolates from both LNCaP and DU**1**  Additional file 1Table S1: Total methylated gene lists generated by Chip Analytics software. A) LNCaP B) DU145. Data represents those changes with a p-value ≤0.05 using nearest neighbor analysis. Genes are listed in alphabetical order according to their gene name  Click here for file
Genes (619): GLS2, OR5A1, FBLN1, RAP2C, MGAT5B, ATP6AP2, PZP, OLFML2B, OR1S1, GPC2, MAP7, CCN6, PAK5, TRAPPC10, B3GNT6, SPG21, CNTF, TNRC6A, TEAD4, CD82, ANGEL1, OR51I1, DIO3, GPRASP2, PAFAH1B2, MYOCD, GAD2, KCTD17, GPR83, SEMA5A, HTR7, IPO8, STON2, PLOD2, CANT1, GCNA, SLC35G1, MAPK3, TFDP3, LRP10, PRR4, SCP2D1, LILRA5, HMGXB4, TM6SF2, BACE1, ERCC6L2, IMPDH1, PCNA, PLA2G2A, APTX, IL18RAP, KCTD11, NBEA, CRB3, DMRT1, MSMB, ARSJ, AKT3, ZC3H12B, KRT8, EXOC3L2, TCIRG1, HOXB2, PGD, ARK2N, PTH1R, FRMD3, CNGB3, ESRRG, SMG8, SAXO1, SYT17, GAB2, ADAMTS12, SDF2, KLHL24, MGAT4C, HS3ST5, TTC31, SPATS1, SUV39H2, FUT8, GNRH1, DONSON, MTA2, FAM53C, ACSM6, GALNT1, SLC12A5, CNGB1, UBE2L3, RPS4Y1, GSN, TSLIG2, ZNF740, SLC10A1, CCDC172, BAHD1, UBE3B, MAGEE2, RAD54L2, ACOX1, NLGN3, CTAGE1, SLC46A3, KRTAP15-1, PAQR9, RUNX1, OSBPL7, MUC15, RRH, PRPF40B, SHISA2, SERPINA5, DCC, MMP16, OR52L1, WNT7B, MSRB3, IZUMO4, CD28, PBDC1, TMCO2, LYLDT1, GRM1, GATD1, IFNAR2, OR8A1, LARGE1, TRIB3, SLC13A4, PDCD2L, CTNNBIP1, NR2E1, KCNAB3, SULT2B1, AP2S1, WDR25, NANOS1, COPS7A, PPM1E, NRXN3, SCOC, ZNF664, AP5S1, JPH1, KRT3, PORCN, HYI, MTMR3, PHC3, BCL9L, ZNF503, OR52M1, KCNK15, MAGEB3, OR5J2, LHFPL3, SYNJ2, CLTRN, NCAM1, ACTA2, TGIF2LY, E2F1, RAB8A, RBPMS, KL, SLC1A1, PELO, GNB1, RAG2, OR11H6, PDXP, AFF2, OR5B12, PPARA, DUSP22, SCGB1A1, CCT7, ANKS1A, SLC39A14, OR5C1, FCRL4, CATSPER3, PPFIA1, MFNG, STARD13, LAMB4, CDK5R2, MYRF, SPRR3, DLGAP1, MRGBP, SNTB1, TRIM33, FOLR1, MYL6B, DHRS12, SIM2, DUSP5, CMAS, TCEA3, ERCC1, NPAS2, HEXB, SNAPC2, ATRN, BAIAP2L2, ACAP1, IFNA6, ZBTB16, TIGAR, CCL21, SLC39A2, CCL2, PLA2G4A, PIAS2, COQ8B, SLC36A3, ZC3H7A, PRPH, SLC6A13, RNASE7, DMPK, IQCH, TRPC3, CSNK1G1, PRPF38B, NEXMIF, LPAR3, ADRB2, WASHC5, C1QTNF3, VPS26B, SPHK1, LHX3, CHUK, ZNF398, NDP, AFG2B, MYOZ3, MROH8, TP53I11, SQLE, KRT32, CDH26, SLC38A12, IL13RA2, PTTG1IP, AFG2A, NRIP1, SEBOX, GASK1B, DPF1, KATNAL2, SOX6, GLCCI1, MXD3, B3GALNT1, KRTAP6-2, EREG, CEP120, UTP14A, NDUFV3, KLHL17, SAMSN1, ENO2, FBXL17, ABCF3, OR4K2, RAB31, CYTH2, PIWIL1, RPP30, ZC4H2, DHRS7B, ARHGAP24, OR2T11, TTLL4, LOXL1, ACTL10, HMG20A, PELI3, EPHB2, SYNE2, CRTAM, BAG5, DIS3, OPA1, CCDC93, CCDC197, WDR12, ZNF415, TRERF1, AASS, ARHGAP6, VPS16, LIN37, RNF213, SETDB2, SORCS1, SPATA13, MTHFD2L, PARD6B, SLC24A3, MYL3, SALL3, HECA, CIC, U2AF2, SLC39A7, CDKN2A, XK, C10orf120, CFAP44, LUZP2, TMEM74B, FRA10AC1, CFP, TNFSF14, CA5B, EVA1C, NARS2, CEP162, JADE3, ZNF32, MPP4, CHRM1, ZNF396, GABRG1, ACSL5, CLK4, PXYLP1, NAA10, EDC4, KLF12, SV2A, GSX2, RPS4X, ARHGEF12, GMEB1, KCND3, VNN1, NOL6, VSIG1, CACNG7, KLHDC7B, RUBCNL, KRTAP17-1, BMPR1B, IL13RA1, PGR, BMP7, CFAP20, MYH3, ALG13, LRRC8A, DRD2, RABGAP1, CHAMP1, INVS, PCDHAC1, WNT5B, KRTAP10-4, TWF1, DSTN, USP20, TREM1, TSEN34, KLHL1, GOT2, CARD6, OSBPL8, ANKRD2, MOCOS, PUDP, ACOXL, NFKBIE, BMX, TOMM40, NFYC, ABCC2, ARHGEF18, SPEN, DOCK3, BCOR, HSPB6, SIM1, CELF5, C7orf33, GIP, PCDH9, HSPB7, GSDMA, LGALS9, KCNJ10, ST14, HRK, PAK3, NUP85, TAF7L, ITGAV, ZKSCAN5, LRIG3, FMO1, FOXA1, NEDD4, GCSAML, BACH1, BCL2A1, GRPR, RBBP8, AAR2, HNRNPUL1, AVPR1A, MBP, BMP3, KLHL36, RYBP, DYNAP, HOXB3, TEK, KIF2C, RPL18, DSG1, ZNF85, MAGEA8, KITLG, PCED1B, PDP1, AQP12A, CEACAM4, OR6C74, CUEDC2, ACTN4, SLC35C1, SDHAF3, ACTG1, MINK1, SLK, CTNND1, CHRNA10, SMAD2, BRWD1, ART4, ZNF623, TTC9B, FATE1, NHERF2, GPR135, NDN, PAF1, LONRF1, NIN, LZTS2, CAP2, GDPD2, BCL10, LBP, C1orf35, TMEM87A, SCAMP5, PIP4K2A, KCNIP1, MCFD2, ZNF365, TAFA5, RAMP2, CYB561, TBC1D21, ZNF77, POLR2F, ARHGEF9, HRG, SOX1, SLC5A1, RFX5, TMED10, CYP1B1, GOSR2, FGF9, MRPL42, COXFA4L3, CNIH3, TEAD1, TMTC2, ANO2, CDAN1, UBE2G1, ADAMTS18, TPP1, CALCOCO2, PTPRJ, KRTAP19-1, WAPL, SMIM7, HGS, TRAPPC1, NPAS1, DOCK2, TINCR, SLC25A42, ZNF263, QRFPR, ZNF350, CADM1, CSNK2A2, BEST3, ULK3, HTR2A, AMER1, PCNT, SPATS2, SPEF1, SLC24A4, PDZD8, CAPN6, NELL2, TMEM70, APCS, COQ9, BSCL2, AIRE, UNC119B, CPT1C, DMRT3, HCAR1, BMP8B, BEX5, CHIC2, MPP2, SIGLEC1, HOXB6, AGPS, SRPX2, KLK5, FERD3L, ANP32B, ITLN1, JPT1, SCLY, LSM7, TAS2R3, SCG3, RPH3A, SMARCE1, ANKLE2, DDR1, GAST, CBR1, DNTT, FCGR2B, DMC1, PIK3R1, GJA5, PLA2G6, MAP1LC3B, TCF12, FMNL3, DACH1, TPM1, PPP1R1B, SLITRK2, MRPL32, ASB2, CALB2, ZNF768, OR11G2, COPE, AFAP1L1, UXT, MPZL2, CDC5L, EPCIP, KCNJ16, ICAM1, DPF3, SEMA3B, COLEC10, P2RX3, ATP5MJ, UNC5B, DHX15, CSPG5, PURB, GNAZ, ROR1, FBN3, TNRC6C, PIDD1, HACL2, SLC33A2, CD40LG, EDA2R, ABCA8, ENTPD7, GNAQ, CHCT1, SH3GL3, IRX3, RAB36, ACR, PRELP, TSKU, PPP1R11, RRBP1, PPP1R17, SIX1, PLPP2, WNK2, VCPKMT, MAPKAPK2, KLF6, CLDN5, PARVB, KIDINS220, MYG1, LDAF1

Column: 1476-4598-9-267-S1.XLS-B_DU145-Primary_Annotation
Genes (632): UNKL, TBKBP1, RGS3, GSC, GUCY2F, RPRML, MIDEAS, HOXC12, CCDC73, PPP3R2, NNAT, YAP1, VDAC1, PHOX2B, MYF5, RND1, PLAC8, PTHLH, BBS1, DCTPP1, WBP2, VPREB1, MEIS2, ATN1, MAGEA8, ZFP3, SDF4, TBC1D16, CCNDBP1, PLCB4, SHC4, MCTP2, H2BC3, HPSE2, SNPH, CEACAM8, FZD1, PHYKPL, GBGT1, ITGAX, DCAF4L2, RPAP1, PPP2R5E, B3GALT5, TAFA4, TMSB4Y, HACD3, DCXR, SOX1, ZSCAN2, ELAVL2, LSM14B, ONECUT1, GNRHR, EEF1A2, RGS12, TERT, ADK, MBL2, SACK1B, TMEM51, TSPAN32, ASB14, CBLN4, RBFA, KCNC3, ANKRD13D, MYBPC1, BDNF, HPS5, KISS1R, TUB, MRPS12, DCAF4, RPS4X, KRT74, TAC1, NF1, PDE9A, ZDHHC7, COL9A2, KIF17, PARVB, SLC45A3, INTS5, ABCG1, TCF12, CDH8, HSPA6, TMCO4, YWHAE, TNRC6A, AP1AR, UMODL1, HSPBAP1, CELF2, QRFPR, ODF4, LASP1, SOX10, RAX, DIO3, CRYGB, NFKBID, FXR2, GTSE1, BCAM, TSR3, SIX1, ASB6, NEUROD1, OR1G1, GABARAPL1, RBBP5, MT1X, HSP90AA1, G2E3, SLC35F3, BCORL1, EGR1, LTN1, AVPR1A, MYO3A, NUDT15, C11orf71, SNAP25, C12orf43, SPANXN4, CD79B, CPNE7, ARK2C, PLCB2, MED29, C8orf33, ANKEF1, MAB21L3, HAS1, GIMAP4, ACRBP, PSAT1, GTF2A1, SLC25A24, TUBA8, MELTF, PPP3CB, AOC2, HHIP, TCEA2, HSPA14, MAB21L1, DLX6, SEC16A, KRT18, OR10G7, FAM81A, SRSF5, TMEM101, UBQLN2, WDR24, PIGA, TIRAP, TGM7, RBM10, NIFK, IMMP2L, NDFIP2, RCOR3, FUBP3, PRR18, RBM42, ZNF513, DCLK1, PSMA1, MYH9, TEX44, CHST3, SPEM1, H1-1, POU3F4, MAGEH1, BARD1, CAPN6, TCEAL8, SLC5A1, HM13, SCGB1A1, GSE1, MYH3, HBD, ABCC10, SRSF9, SLC16A12, TSC22D1, PIM2, BEND2, CCDC183, LTBP3, BARX1, SLC34A2, PCOLCE2, GNAL, GET3, RNF220, CARHSP1, CARD14, COL4A5, SYT16, ZDHHC20, SEC22A, TNFRSF11B, TRPV6, DTNA, CRELD2, SLC1A2, ABCF3, PAX9, GALNT4, AFF3, CCDC71, CNTNAP1, DENND10, ZNF391, OSBPL1A, HTR1D, GCNA, PCYT1B, SARDH, GMIP, SLC26A2, CHST12, API5, SMPD3, INTS14, FXR1, TASP1, EXOC3L2, SLITRK3, CDX2, CIART, TMEM184B, KRTDAP, MCM8, WNT5A, OR5B21, SDC3, ZNF584, SALL2, USF2, MAFB, SHF, LTB4R, TFPI, ACTL7A, OMG, CALCOCO1, RPS6KA4, DUSP10, GNB1, LDHAL6B, CLBA1, DSCAML1, CDH11, HTR2A, HDGFL1, MEF2D, PAX5, KRT24, MMP3, WFDC10B, COPB1, LRRC4, PRKCH, PDE4DIP, TRPV1, FN3K, BBC3, IL17C, NCAM1, ZNF205, GUCA2B, CABP4, GPA33, ANKS3, DBR1, PSMD12, NEFM, OR52N4, TOP1, GPC4, NAP1L2, HOXA4, ENO3, PCDHB7, MORN1, POU3F3, GDF2, CACNG5, BOLA3, LHX9, DDX51, GLP2R, ATAD5, NELFE, ZBTB16, HOXB4, RUNDC1, CGNL1, RBBP8, ARMCX3, AQP11, RACK1, NME1, TMEM255A, CCDC14, CHPF, PCDH18, MIER2, CELSR2, MAD2L1BP, SHISA2, SLC16A10, CENPM, PDHA1, SHMT2, CAPS, HSPA2, PACS2, GMPPB, RAMP1, NEURL1, TMPRSS9, TMEM126B, PDE4C, POU4F3, GTPBP3, HOXA1, FBXO31, SLC12A4, BTNL3, GHRHR, NEK2, SYMPK, ALPL, FCRL1, KRT85, EGLN3, BAIAP2, COX7C, SIGLEC1, AFG2B, C1GALT1C1, FGF20, TAS2R50, KCNG1, NCKAP1L, CBLN2, KCNS2, SIRAL2, FNBP1, OR52K2, DNAH8, TESC, RIPK1, SPRYD7, BACC1, TAOK2, POFUT2, ITGA11, PPARG, USB1, SPN, ACSS1, HOXC11, PISD, GRTP1, MTFP1, TANGO2, KCNV2, SOCS3, ATMIN, FMOD, MGLL, ZNF556, GPER1, KCTD12, RPA4, GPR31, OR8K3, MSC, PSD4, NXNL1, PRDM14, CCNB3, PCDH10, CILP, ZNF385D, OXGR1, SYT10, DHDDS, RXFP3, ADGRG2, NCKAP1, PLEKHF1, GPR156, GLB1L3, TEX14, CRYBG2, MRPL33, SEPHS1, DPEP1, PRCP, VHLL, DFFB, DNAJC21, CFAP161, DONSON, GPHA2, ASIC1, LSP1, TCF7L1, PYGM, BCAT1, LRRC10, SORBS2, LDLRAD4, KCNMB4, RAMP2, KRTAP19-6, YTHDF2, SYVN1, DNAAF3, MRO, ST3GAL2, OR5L1, SUCLG1, SIX3, TFPT, CPNE1, BMX, SLC44A2, WFIKKN2, KRT77, NDUFB2, PPM1F, USP8, BCL2A1, TBX3, FMR1, PLCXD2, MTCL1, CLDN10, GHRH, VCF1, GRIK2, PHLDB1, ACOX3, PTPRN2, RPH3AL, VSTM1, CARD10, SPPL2C, MCF2, CNIH3, LEPR, GAS2L1, LIG4, IGFBP6, NUP50, NUDT16L1, MS4A3, DMTN, NR2E1, POU2AF1, DOK6, TSPY2, EIF4G1, PERP, LEF1, TNFRSF14, MAN2A1, EIF3A, MBTPS1, SPG11, DLGAP1, PCDHGA2, OR10A7, SALL1, THBS1, AGPAT3, TBX5, FRMD1, MYOM2, EHMT2, CLEC4C, ATP11C, BHLHE22, HRK, NRG3, GPR82, ATF5, CTBP2, CDH3, MTARC2, ARHGAP35, RGS7BP, ARHGEF9, DTX1, SYNGR4, EPHB3, LIM2, PHETA2, FBN2, KTN1, MLH3, NKX2-8, CHRND, RAB7A, REXO1, FGF7, VAMP1, DGCR8, ADAM2, PCDHGA11, TRIM54, SLC5A5, FTH1, GHR, ALAS2, PIGT, NOS2, RING1, MRPL54, DUSP16, PCDHB3, RPP25, MECP2, TEX11, OR6X1, ERBB4, FBXW4, SLC10A3, OR14A16, LPAR5, MYH6, RPS15, PRR14, CTAG2, HNRNPH3, HOXA11, PLSCR3, ABCC9, HOXC13, COQ6, WWOX, H3-4, MAGI3, SLITRK4, H2AC16, ARRDC2, SLITRK1, FANCA, NDUFS8, PTPRE, RS1, SFXN5, DPPA4, RORA, DHX34, LIN7B, PPP1R9B, SLC15A3, PRRG4, CD36, ALOX5AP, SFXN2, IKZF5, HCAR1, GSX1, IRX3, SATB2, BOP1, TBX21, ZNF229, EIF5A, HCLS1, TRMT2A, ERI2, TRPV3, ZNF687, OTUB2, TPD52L2, TBX1, DDX4, EPHB1, PLCXD3, MLLT11, EXOC6, HTATSF1, VIPAS39, OR51B4, SCG3, ISL2, NUP85, SGSM2, EXTL3, NKPD1, EGFL6, LRRTM3, ZFX, YIPF2, ZMAT1, UBASH3A, OCA2, VSIG1, NEURL2, ADHFE1, C11orf52, FOXG1, XYLT2, ZNF774, SAMD10, SYT6, DAZAP1, DLX4, C2CD2L, LMNB2, DNAH17, GATA4, TSPAN3, ABL1, GAS2L3, H1-6

Column: 1476-4598-9-267.nxml--Gene
Caption: CpG promoter methylation for both non-invasive and invasive cell isolates from both LNCaP and DU**1**  Summary of genes methylated within the non-invasive LNCaP and DU145 cell linesABCF3ACRCARHGEF9AVPR1ABCL2A1BMXCAPN6CNIH3DIO3DLGAP1DONSONEXOC3L2GNB1GPR103GPR81GUCY2FHRKhsa-mir-346hsa-mir-507hsa-mir-542HTR2AIRX3LOC339344MAGEA8MYH3NCAM1NR2E1NUP85PARVBRAMP2RBBP8RPS4XSCG3SCGB1A1SIGLEC1SIX1SLC5A1SOX1SPATA5L1TCF12TMEM46TNRC6AVSIG1ZBTB16
Genes (40): RBBP8, SIGLEC1, HRK, NCAM1, GNB1, NUP85, CAPN6, TCF12, QRFPR, SHISA2, PARVB, GCNA, SLC5A1, EXOC3L2, DONSON, MYH3, VSIG1, CNIH3, SCGB1A1, DIO3, HCAR1, BCL2A1, SIX1, DLGAP1, BMX, IRX3, SOX1, NR2E1, ABCF3, AFG2B, MAGEA8, SCG3, GUCY2F, RAMP2, AVPR1A, ZBTB16, HTR2A, TNRC6A, ARHGEF9, RPS4X
